Gene lists read by software from the paper's tables and supplementary files (Rummagene). Names were converted to human gene symbols, whatever the organism studied; row order is not kept.

Genes (9): CD244, CD6, CHI3L1, CST5, CTSD, GDNF, MMP3, SPP1, TNFRSF9
Column: 12933_2025_3014_MOESM1_ESM.docx-21-Protein

Paper: PMC12681115
